Gene lists read by software from the paper's tables and supplementary files (Rummagene). Names were converted to human gene symbols, whatever the organism studied; row order is not kept.

Genes (34): GRN, CXCL8, LGALS3, NAMPT, CLIC4, LGMN, STIP1, SYNE2, EPCAM, GDF15, AZGP1, MSLN, AXL, S100A7, AREG, IQGAP1, ACTN4, PPP1CC, GSTP1, ENO2, PPA2, LCP1, PDAP1, ANGPTL4, CTSC, TPP1, CCL20, C1QBP, LDLR, RBM3, DDT, PLAU, GCSH, PROCR
Column: mmc4.xlsx-B_screen_hits-Unnamed_1; mmc4.xlsx-B_screen_hits-Unnamed_3
Caption: From those, we selected 38 proteins based on fold change and function in cancer (**Table S4**)  Table S4. Summary of the siRNA Screen to Identify Secreted Proteins Involved in Paracrine Invasion, Related to Figure 3

Genes (59): GRHPR, IQGAP1, CFL2, STIP1, RBM3, VASN, ANXA2, GSTP1, NUP214, SORD, TPP1, CSTA, RNASE7, CLIC1, CBR3, MSLN, SYNE2, ADA, DDT, GRSF1, BTD, S100A7, NUDT9, RNASE4, POTEE, GCSH, PLAU, HLA-C, THBS1, NAMPT, OXCT1, ACTN4, CLIC4, LGMN, LCP1, HINT2, CCL20, PPP1CC, LGALS3, PDAP1, AREG, AZGP1, CUTA, GDF15, ENO2, AXL, C1QBP, S100A4, PEA15, CXCL8, ANGPTL4, LDLR, CTSC, PPA2, GRN, PROCR, DCN, EPCAM, RIDA
Column: mmc3.xlsx-A_extracellular_proteins-Unnamed_1; mmc3.xlsx-A_extracellular_proteins-Unnamed_3
Caption: that many have been previously linked to cancer invasion and migration (Figure 3E and **Table S3**)  Table S3. Summary of the Extracellular Proteins More Abundant in CM Collected from Cells with Extra Centrosomes, Related to Figure 3This list excludes proteins associated with extracellular vesicles, such as exosomes. Data was used to performed ingenuity pathway analyses as shown in Figure 3E

Paper: PMC6251975
